Source: Rummagene, which extracts columns of genes from supplementary tables. Genes are given as human symbols even where the study used another organism, and not in the table's order.

Genes (36): AKT1 CHAT CHGA CHGB CLINT1 COMT CSF2RA DAO DAOA DGCR2 DISC1 DRD2 DRD3 DRD4 DTNBP1 GRIN1 GRIN2B GSTM1 HTR1A HTR2A IL10 MAGI1 MAGI2 MTHFR NRG1 PIP4K2A PLXNA2 PRODH PTPRZ1 RGS4 SLC1A2 SLC6A4 SRR ST8SIA2 SYN2 TPH1
Column: v1.xml-Table_1-Gene

Genes (36): BDNF CCKAR CHL1 CHRFAM7A CYP1A2 ERBB4 FOXP2 FXYD2 GABBR1 GABRA1 GABRA6 GABRB2 GABRP GAD1 GRIK3 GRM3 GSK3B HRH1 HTR3A IL1B IL4 MAGI3 MICB NOS1 NOTCH4 NR4A2 NUMBL PDLIM5 PPP3CC SLC18A1 SNAP29 SOX10 SYNGR1 TAAR6 TNF TP53
Column: v1.xml-Table_1-Ranking_1

Genes (36): ADCYAP1 ADRA2A APOE C3 CALY CNP CPLX2 CYP2D6 DBH DDC DRD1 ERBB3 FEZ1 FXYD6 GABRG2 GRIK4 GRM8 HMBS HP HTR1B HTR4 HTR6 IL1RN KMO MLC1 NOS1AP OLIG2 PENK PLA2G4A PPP1R1B RTN4 SIGMAR1 SLC6A3 SYN3 TF XBP1
Column: v1.xml-Table_1-Unnamed_6

Paper: PMC2826526
